Paper: PMC4246482
Gene lists read by software from the paper's tables and supplementary files (Rummagene). Names were converted to human gene symbols, whatever the organism studied; row order is not kept.

Column: 12885_2014_Article_5037.nxml--Gene
Caption: cultures, kept at -80°C, with the RNeasy Mini kit (Qiagen). cDNA was synthesized from **1**  Assays selected and PCR conditions for Q-RT-PCR of mRNA analysisCOL11A1GAPDHPUM1RPL10DESACTA2VIM
Genes (7): ACTA2, COL11A1, DES, GAPDH, PUM1, RPL10, VIM
